Source: Rummagene, which extracts columns of genes from supplementary tables. Genes are given as human symbols even where the study used another organism, and not in the table's order.

Genes (161): ADD1 AIFM3 ANKH ANXA1 APP ATF3 AVPR1A BAX BCAP31 BCL10 BCL2L1 BCL2L10 BCL2L11 BCL2L2 BGN BID BIK BIRC3 BMF BMP2 BNIP3L BRCA1 BTG2 BTG3 CASP1 CASP2 CASP3 CASP4 CASP6 CASP7 CASP8 CASP9 CAV1 CCNA1 CCND1 CCND2 CD14 CD2 CD38 CD44 CD69 CDC25B CDK2 CDKN1A CDKN1B CFLAR CLU CREBBP CTH CTNNB1 CYLD DAP DAP3 DCN DDIT3 DFFA DIABLO DNAJA1 DNAJC3 DNM1L DPYD EBP EGR3 EMP1 ENO2 ERBB2 ERBB3 EREG ETF1 F2 F2R FAS FASLG FDXR FEZ1 GADD45A GADD45B GCH1 GNA15 GPX1 GPX3 GPX4 GSN GSR GSTM1 GUCY2D H1-0 HGF HMGB2 HMOX1 HSPB1 IER3 IFITM3 IFNB1 IFNGR1 IGF2R IGFBP6 IL18 IL1A IL1B IL6 IRF1 ISG20 JUN KRT18 LEF1 LGALS3 LMNA LUM MADD MCL1 MGMT MMP2 NEDD9 NEFH PAK1 PDCD4 PDGFRB PEA15 PLAT PLCB2 PLPPR4 PMAIP1 PPP2R5B PPP3R1 PPT1 PRF1 PSEN1 PSEN2 PTK2 RARA RELA RETSAT RHOB RHOT2 RNASEL ROCK1 SAT1 SATB1 SC5D SLC20A1 SMAD7 SOD1 SOD2 SPTAN1 SQSTM1 TAP1 TGFB2 TGFBR3 TIMP1 TIMP2 TIMP3 TNF TNFRSF12A TNFSF10 TOP2A TSPO TXNIP VDAC2 WEE1 XIAP
Column: 12935_2024_3346_MOESM1_ESM.xls-Sheet1-Apoptosis

Genes (27): BAK1 BAX CASP1 CASP3 CASP4 CASP5 CHMP2A CHMP2B CHMP3 CHMP4A CHMP4B CHMP4C CHMP6 CHMP7 CYCS ELANE GSDMD GSDME GZMB HMGB1 IL18 IL1A IL1B IRF1 IRF2 TP53 TP63
Column: 12935_2024_3346_MOESM1_ESM.xls-Sheet1-Pyroptosis

Genes (64): ACSL1 ACSL3 ACSL4 ACSL5 ACSL6 AIFM2 AKR1C1 AKR1C2 AKR1C3 ALOX15 ATG5 ATG7 BACH1 CBS CHMP5 CHMP6 CISD1 COQ2 CP CTH CYBB DPP4 FDFT1 FTH1 FTL FTMT GCH1 GCLC GCLM GPX4 GSS HMGCR HMOX1 HSPB1 IREB2 LPCAT3 MAP1LC3A MAP1LC3B MAP1LC3C NCOA4 NOX1 NOX4 PCBP1 PCBP2 PHKG2 POR PRNP SAT1 SAT2 SLC11A2 SLC1A5 SLC38A1 SLC39A14 SLC39A8 SLC3A2 SLC40A1 SLC7A11 STEAP3 TF TFRC TP53 TXNRD1 VDAC2 VDAC3
Column: 12935_2024_3346_MOESM1_ESM.xls-Sheet1-Ferroptosis

Genes (236): ACBD5 ADRB2 AMBRA1 ARFIP2 ATF6 ATG101 ATG12 ATG13 ATG14 ATG16L1 ATG2A ATG2B ATG3 ATG4A ATG4B ATG4C ATG4D ATG5 ATG7 ATG9A ATG9B ATM ATP13A2 ATP5IF1 BAD BAG3 BCL2L11 BECN1 BECN2 BNIP3 BNIP3L C9orf72 CALCOCO2 CAMKK2 CCNY CDC37 CDK16 CERS1 CISD2 CSNK2A2 CTSK CTTN DAPK1 DCN DEPDC5 DHRSX DNM1L ELAPOR1 ENDOG EPM2A FBXL4 FBXO7 FBXW7 FIS1 FKBP8 FLCN FOXO1 FOXO3 FUNDC1 FUNDC2 FYCO1 FZD5 GABARAP GABARAPL1 GABARAPL2 GBA1 GNAI3 GPSM1 GSK3A GSK3B HAX1 HDAC6 HIF1A HK2 HMGB1 HMOX1 HSPB8 HTRA2 HTT HUWE1 IFNA1 IFNA10 IFNA13 IFNA14 IFNA16 IFNA17 IFNA2 IFNA21 IFNA4 IFNA5 IFNA6 IFNA7 IFNA8 IFNB1 IFNG IKBKG IL4 INS IRGM KAT5 KDR LACRT LARP1 LRBA LRRK2 LRSAM1 MAP1LC3A MAP1LC3B MAP1LC3B2 MAP1LC3C MAP3K7 MAPK3 MARK2 MEFV MFN2 MID2 MOAP1 MTDH MUL1 NOD1 NOD2 NPRL2 NPRL3 OGT OPTN ORMDL3 PAFAH1B2 PARK7 PARL PEX2 PEX5 PHB2 PIK3C2A PIK3C3 PIK3CB PIK3R4 PIM2 PINK1 PIP4K2A PIP4K2B PIP4K2C PJVK PLEKHF1 PLK2 PLK3 PRKAA1 PRKAA2 PRKD1 PRKN RAB3GAP1 RAB3GAP2 RALB RB1CC1 RETREG1 RFPL1 RFPL2 RFPL3 RFPL4A RFPL4AL1 RIMOC1 RIPK2 RNF152 RNF31 RNF41 ROCK1 RUFY4 SCOC SESN1 SESN2 SESN3 SH3BP4 SH3GLB1 SIRT1 SLC25A4 SLC25A46 SLC25A5 SMCR8 SNX18 SNX30 SNX4 SNX7 SPATA18 SPATA33 SPTLC1 SPTLC2 SQSTM1 SREBF1 SREBF2 STING1 STK11 SUPT5H SVIP TAFAZZIN TBK1 TFEB TICAM1 TIGAR TLR9 TMEM59 TOM1 TOMM7 TP53 TP53INP1 TPCN1 TRIM13 TRIM21 TRIM22 TRIM32 TRIM34 TRIM38 TRIM5 TRIM58 TRIM6 TRIM65 TRIM68 TRIM8 TSC1 TSC2 TSPO UFL1 ULK1 ULK2 ULK3 USP30 USP36 UVRAG VDAC1 VPS13C VPS13D WAC WDR24 WDR45 WDR45B WIPI1 WIPI2 ZC3H12A
Column: 12935_2024_3346_MOESM1_ESM.xls-Sheet1-autophagy

Genes (83): BAX BCL2 BID CAMK2B CAPN1 CAPN2 CASP1 CASP8 CFLAR CHMP1A CHMP2A CHMP2B CHMP4C CHMP5 CHMP6 CHMP7 CYBB CYLD DNM1L EIF2AK2 FADD FAS FASLG FTH1 FTL HMGB1 HSP90AA1 IFNAR1 IFNAR2 IFNB1 IFNG IFNGR1 IFNGR2 IL1A IL1B IL33 IRF9 JAK1 JAK2 JAK3 MAPK8 MLKL NLRP3 PARP1 PGAM5 PLA2G4A PPIA PPID PYCARD RBCK1 RIPK1 RIPK3 RNF31 SHARPIN SMPD1 SPATA2 SQSTM1 STAT1 STAT2 STAT3 STAT4 STAT5A STAT5B STAT6 TICAM1 TLR3 TLR4 TNF TNFAIP3 TNFRSF1A TNFSF10 TRADD TRAF2 TRAF5 TRPM7 TYK2 USP21 VDAC1 VDAC2 VDAC3 VPS4A XIAP ZBP1
Column: 12935_2024_3346_MOESM1_ESM.xls-Sheet1-Necroptosis

Genes (35): AKT1 ANKRD13C BCL2 BMF BRMS1 CAV1 CEACAM5 CEACAM6 CHEK2 CRYBA1 DAPK2 E2F1 IKBKG ITGA5 ITGB1 MAP3K7 MCL1 MTOR MYBBP1A NOTCH1 NTRK2 PDK4 PIK3CA PIK3R3 PTK2 PTRH2 SIK1 SNAI2 SRC STK11 TFDP1 TLE1 TLE5 TSC2 ZNF304
Column: 12935_2024_3346_MOESM1_ESM.xls-Sheet1-Anoikis

Genes (13): ATP7A ATP7B CDKN2A DLAT DLD FDX1 GCSH GLS LIAS MTF1 PDHA1 PDHB SLC31A1
Column: 12935_2024_3346_MOESM1_ESM.xls-Sheet1-Cuproptosis

Genes (4): ADPRS HSPA1A MIF RNF146
Column: 12935_2024_3346_MOESM1_ESM.xls-Sheet1-Parthanatos

Genes (12): ATG5 ATG7 BECN1 CDC42 CDH1 CTNNA1 CYBB MYH14 RHOA RNF146 RUBCN UVRAG
Column: 12935_2024_3346_MOESM1_ESM.xls-Sheet1-Entotic_cell_death

Genes (7): CAMP ELANE MIA MMP1 MPO PADI4 SLC8A1
Column: 12935_2024_3346_MOESM1_ESM.xls-Sheet1-Netotic_cell_death

Genes (5): CA9 CHUK IKBKG NFKB1 RELA
Column: 12935_2024_3346_MOESM1_ESM.xls-Sheet1-Alkaliptosis

Genes (149): ABCA2 ABCB9 ACP2 ACP5 ADGRE2 AGA AP1G1 AP1M2 AP1S2 AP1S3 AP3B1 AP3B2 AP3D1 AP3M1 AP3M2 AP3S1 AP3S2 AP4B1 AP4E1 AP4M1 AP4S1 ARF1 ARL8B ARSA ARSB ARSG ASAH1 ATP10B ATP13A2 ATP6AP1 ATP6V0A1 ATP6V0A2 ATP6V0A4 ATP6V0C ATP6V0D1 ATP6V0D2 ATP6V1H BLK BLOC1S1 BLOC1S2 BORCS5 BORCS6 BTK CBL CD164 CD300A CD63 CD68 CD84 CHGA CLN3 CLN5 CLNK CLTA CLTB CLTC CLTCL1 CLU CPLX2 CTNS CTSA CTSB CTSC CTSD CTSE CTSF CTSG CTSH CTSK CTSL CTSO CTSS CTSV CTSW CTSZ DEF8 DNASE2 DNASE2B ENTPD4 FER FERRY3 FES FGR FLCN FOXF1 FTH1 FTL GAA GAB2 GALC GALNS GATA2 GBA1 GCC2 GGA1 GGA2 GGA3 GLA GLB1 GM2A GNPTAB GNPTG GNS GUSB HGS HMOX1 HPS6 HSPA8 HYAL1 IDS IDUA IL13 IL13RA2 IL4 IL4R KIF1B KIT LAMP1 LAMP2 LAMP3 LAPTM5 LAT LAT2 LGALS9 LIPA LRRK2 LYN M6PR MANBA MAP6 SORL1 SPAG9 SPHK2 STXBP1 STXBP2 SUMF1 SYK SYTL4 TCIRG1 TFEB TMEM106B TPP1 UNC13D VAMP7 VAMP8 VPS33A VPS33B VPS4A ZFYVE16
Column: 12935_2024_3346_MOESM1_ESM.xls-Sheet1-lysosome-dependent_cell_death_genes

Genes (519): ABCA1 ACBD5 ACSL1 ACSL3 ACSL4 ACSL5 ADGRE2 ADORA1 ADPRS AIF1 AIFM1 AKR1C1 AKR1C2 AKR1C3 ANO6 ANXA1 ANXA11 ANXA3 AP1G1 AP1M2 AP1S2 AP3B1 AP3D1 AP3M1 AP3S1 AP3S2 AP4M1 APP APPL1 ARHGAP12 ARHGAP25 ARL8B ARSA ARSB ASAH1 ATF3 ATF6 ATG12 ATG13 ATG16L1 ATG2B ATG4D ATG5 ATM ATP13A2 ATP6AP1 ATP6V0A4 ATP6V0C ATP6V0D1 ATP6V0D2 ATP6V1H AXL BAG3 BAX BCAP31 BCL2 BCL2L10 BCL2L11 BCL2L2 BCR BECN1 BGN BID BIK BIN2 BIRC3 BMF BMP2 BNIP3 BNIP3L BTG2 BTG3 BTK C2 C3 C4A C4B CA9 CALCOCO2 CALR CAMK1D CAMKK2 CAPN1 CAPN2 CASP1 CASP2 CASP3 CASP4 CASP8 CASP9 CAV1 CCND1 CCND2 CD14 CD164 CD2 CD300A CD300LF CD36 CD38 CD44 CD63 CD68 CD69 CD84 CD93 CDC25B CDC42 CDC42SE1 CDC42SE2 CDH1 CDK16 CDK2 CDKN1A CDKN1B CDKN2A CFLAR CHMP2A CHMP2B CHMP3 CHMP4C CHMP5 CHMP6 CHUK CISD2 CLCN3 CLEC7A CLN5 CLTC CNN2 COLEC11 CORO1A CORO1C CP CREBBP CSK CSNK2A2 CTH CTNS CTSD CTSF CTSH CTSL CTSS CTSV CTSW CTSZ CYBA CYBB CYCS CYLD DAP DAPK1 DCN DFFA DLAT DLD DNAJA1 DNASE2 DNM1L DNM2 DOCK1 DOCK2 DPP4 DYSF E2F1 EBP EGR3 EIF2AK1 ELMO1 ELMO2 ELMO3 ENDOG ENO2 ENTPD4 EPM2A ERBB2 ERBB3 ETF1 F2R F2RL1 FAS FASLG FBXL4 FBXO7 FCER1G FCGR1A FCGR2B FCN1 FCN3 FDFT1 FDX1 FDXR FES FGR FKBP8 FLCN FOXF1 FOXO1 FTH1 FUNDC2 FYCO1 FYN FZD5 GAA GAB2 GABARAPL1 GABARAPL2 GADD45A GADD45B GALNS GAS6 GATA2 GBA1 GCC2 GCH1 GCSH GGA2 GGA3 GLA GLB1 GLS GM2A GNA15 GNPTG GNS GPX1 GPX3 GPX4 GSDMD GSK3B GSN GSR GULP1 GUSB GZMB H1-0 HAVCR1 HAX1 HCK HDAC6 HGS HIF1A HK2 HMGB2 HMGCR HMOX1 HSPA8 HSPB1 HSPB8 HTRA2 HUWE1 HYAL1 IDS IDUA IER3 IFITM3 IFNAR2 IFNGR1 IFNGR2 IGF2R IL13RA2 IL15RA IL18 IL2RB IL2RG IL4R IRF1 IRF2 IRF8 IRF9 ISG20 ITGA2 ITGA5 ITGAL ITGAM ITGB1 ITGB2 ITGB3 JAK3 JMJD6 KDR KIF1B KRT18 LAMP1 LAPTM5 LARP1 LAT2 LEF1 LEPR LETMD1 LGALS3 LGALS9 LIMK1 LIPA LMAN2 LMNA LRBA LRP1 LRRK2 LUM LYAR LYN MADD MANBA MAP1LC3A MAP6 MAPK3 MARCO MET MFGE8 MFN2 MIF MLKL MOAP1 MSR1 MTDH MTOR MUL1 MYBBP1A MYD88 MYH14 MYO1G MYO7A NCF2 NCF4 NCKAP1L NCOA4 NFKB1 NOTCH1 NOX4 NPRL3 NR1H3 NTRK2 OGT OLFM4 OPTN ORMDL3 P2RX7 PAFAH1B2 PARL PCBP1 PDGFRB PDHA1 PDHB PEA15 PEAR1 PECAM1 PEX2 PGAM5 PHB2 PIK3C2A PIK3CB PIK3R3 PIK3R4 PIM2 PIP4K2A PIP4K2B PIP4K2C PIP5K1A PIP5K1C PLA2G6 PLAT PLCB2 PLD2 PLD4 PLEKHF1 PLK2 PLK3 PLPP4 PPIA PPID PPP3R1 PPT1 PRF1 PRKAA1 PRKAA2 PRKCE PRKD1 PRKN PRNP PSEN1 PTPRC PTPRJ PTRH2 PYCARD RAB11FIP2 RAB14 RAB20 RAB31 RAB5A RAB7A RAB7B RAC1 RAC3 RACK1 RALB RARA RBCK1 RELA RETSAT RHOA RHOB RHOT2 RIPK1 RIPK2 RNF152 SAT2 SCARB1 SCOC SESN2 SESN3 SH3BP1 SH3BP4 SH3GLB1 SHARPIN SIRPA SIRPG SLC11A1 SLC11A2 SLC25A4 SLC25A5 SLC31A1 SLC38A1 SLC39A14 SLC3A2 SMPD1 SNX18 SNX3 SNX30 SNX4 SNX7 SOD1 SORL1 SPATA18 SPG11 SPHK1 SPHK2 SPON2 SPTAN1 SPTLC1 SPTLC2 SQSTM1 SREBF1 SREBF2 STAT2 STAT3 STAT4 STAT6 STEAP3 STXBP2 SUMF1 SUPT5H SVIP SYK SYT7 SYTL4 TAP1 TBK1 TCIRG1 TFDP1 TGFBR3 TGM2 THBS1 TICAM1 TIMD4 TIMP1 TIMP3 TLE1 TLR2 TLR3 TLR4 TMEM106B TMEM59 TNFAIP3 TNFRSF12A TNFRSF1A TNFSF10 TOMM7 TOP2A TP53 TP53INP1 TPCN1 TPP1 TRADD TRAF2 TRAF5 TREM2 TRIM21 TRIM22 TRIM38 TRIM5 TRIM6 TRIM68 TRIM8 TRPM7 TSC2 TSPO TUB TUSC2 TXNIP TYK2 TYRO3 TYROBP ULK1 ULK3 UNC13D VAMP7 VAV1 VAV2 VAV3 VDAC1 VDAC2 VDAC3 VPS13D WDR45 WEE1 XIAP ZFYVE16
Column: 12935_2024_3346_MOESM2_ESM.xls-0_filter_18__BTMDgt-Tag; 12935_2024_3346_MOESM3_ESM.xls-TCGA_Cox_分析-Tag

Genes (513): ABCA1 ACBD5 ACSL1 ACSL3 ACSL4 ACSL5 ADGRE2 ADORA1 ADPRS AIF1 AIFM1 AKR1C1 AKR1C3 ANO6 ANXA1 ANXA11 ANXA3 AP1G1 AP1M2 AP1S2 AP3B1 AP3D1 AP3M1 AP3S1 AP3S2 AP4M1 APP APPL1 ARHGAP12 ARHGAP25 ARL8B ARSA ARSB ASAH1 ATF3 ATF6 ATG12 ATG13 ATG16L1 ATG2B ATG4D ATG5 ATM ATP13A2 ATP6AP1 ATP6V0A4 ATP6V0C ATP6V0D1 ATP6V0D2 ATP6V1H AXL BAG3 BAX BCAP31 BCL2 BCL2L10 BCL2L11 BCL2L2 BCR BECN1 BGN BID BIK BIN2 BIRC3 BMF BMP2 BNIP3 BNIP3L BTG2 BTG3 BTK C2 C3 C4B CA9 CALCOCO2 CALR CAMK1D CAMKK2 CAPN1 CAPN2 CASP1 CASP2 CASP3 CASP4 CASP8 CASP9 CAV1 CCND1 CCND2 CD14 CD164 CD2 CD300A CD300LF CD36 CD38 CD44 CD63 CD68 CD69 CD84 CD93 CDC25B CDC42 CDC42SE1 CDC42SE2 CDH1 CDK16 CDK2 CDKN1A CDKN1B CDKN2A CFLAR CHMP2A CHMP2B CHMP3 CHMP4C CHMP5 CHMP6 CHUK CISD2 CLCN3 CLEC7A CLN5 CLTC CNN2 COLEC11 CORO1A CORO1C CP CREBBP CSK CSNK2A2 CTH CTNS CTSD CTSF CTSH CTSL CTSS CTSV CTSW CTSZ CYBA CYBB CYCS CYLD DAP DAPK1 DCN DFFA DLAT DLD DNAJA1 DNASE2 DNM1L DNM2 DOCK1 DOCK2 DPP4 DYSF E2F1 EBP EGR3 EIF2AK1 ELMO1 ELMO2 ELMO3 ENDOG ENO2 ENTPD4 EPM2A ERBB2 ERBB3 ETF1 F2R F2RL1 FAS FASLG FBXL4 FBXO7 FCER1G FCGR2B FCN1 FCN3 FDFT1 FDX1 FDXR FES FGR FKBP8 FLCN FOXF1 FOXO1 FTH1 FUNDC2 FYCO1 FYN FZD5 GAA GAB2 GABARAPL1 GABARAPL2 GADD45A GADD45B GALNS GAS6 GATA2 GBA1 GCC2 GCH1 GCSH GGA2 GGA3 GLA GLB1 GLS GM2A GNA15 GNPTG GNS GPX1 GPX3 GPX4 GSDMD GSK3B GSN GSR GULP1 GUSB GZMB H1-0 HAVCR1 HAX1 HCK HDAC6 HGS HIF1A HK2 HMGB2 HMGCR HMOX1 HSPA8 HSPB1 HSPB8 HTRA2 HUWE1 IDS IDUA IER3 IFITM3 IFNAR2 IFNGR1 IFNGR2 IGF2R IL13RA2 IL15RA IL18 IL2RB IL2RG IL4R IRF1 IRF2 IRF8 IRF9 ISG20 ITGA2 ITGA5 ITGAL ITGAM ITGB1 ITGB2 ITGB3 JAK3 JMJD6 KDR KIF1B KRT18 LAMP1 LAPTM5 LARP1 LAT2 LEF1 LEPR LETMD1 LGALS3 LGALS9 LIMK1 LIPA LMAN2 LMNA LRBA LRP1 LRRK2 LUM LYAR LYN MADD MANBA MAP1LC3A MAP6 MAPK3 MARCO MET MFGE8 MFN2 MIF MLKL MOAP1 MSR1 MTDH MTOR MUL1 MYBBP1A MYD88 MYH14 MYO1G MYO7A NCF2 NCF4 NCKAP1L NCOA4 NFKB1 NOTCH1 NOX4 NPRL3 NR1H3 NTRK2 OGT OLFM4 OPTN ORMDL3 P2RX7 PAFAH1B2 PARL PCBP1 PDGFRB PDHA1 PDHB PEA15 PEAR1 PECAM1 PEX2 PGAM5 PIK3C2A PIK3CB PIK3R3 PIK3R4 PIM2 PIP4K2A PIP4K2B PIP4K2C PIP5K1A PIP5K1C PLA2G6 PLAT PLCB2 PLD2 PLD4 PLEKHF1 PLK2 PLK3 PLPP4 PPIA PPID PPP3R1 PPT1 PRF1 PRKAA1 PRKAA2 PRKCE PRKD1 PRNP PSEN1 PTPRC PTPRJ PTRH2 PYCARD RAB11FIP2 RAB14 RAB20 RAB31 RAB5A RAB7A RAB7B RAC1 RAC3 RACK1 RALB RARA RBCK1 RELA RETSAT RHOA RHOB RHOT2 RIPK1 RIPK2 RNF152 SAT2 SCARB1 SCOC SESN2 SESN3 SH3BP1 SH3BP4 SH3GLB1 SHARPIN SIRPA SIRPG SLC11A1 SLC11A2 SLC25A4 SLC25A5 SLC31A1 SLC38A1 SLC39A14 SLC3A2 SMPD1 SNX18 SNX3 SNX30 SNX4 SNX7 SOD1 SORL1 SPATA18 SPG11 SPHK1 SPHK2 SPON2 SPTAN1 SPTLC1 SPTLC2 SQSTM1 SREBF1 SREBF2 STAT2 STAT3 STAT4 STAT6 STEAP3 STXBP2 SUMF1 SUPT5H SVIP SYK SYT7 SYTL4 TAP1 TBK1 TCIRG1 TFDP1 TGFBR3 TGM2 THBS1 TICAM1 TIMD4 TIMP1 TIMP3 TLE1 TLR2 TLR3 TLR4 TMEM106B TMEM59 TNFAIP3 TNFRSF12A TNFRSF1A TNFSF10 TOMM7 TOP2A TP53 TP53INP1 TPCN1 TPP1 TRADD TRAF2 TRAF5 TREM2 TRIM21 TRIM22 TRIM38 TRIM5 TRIM6 TRIM68 TRIM8 TRPM7 TSC2 TSPO TUB TUSC2 TXNIP TYK2 TYRO3 TYROBP ULK1 ULK3 UNC13D VAMP7 VAV1 VAV2 VAV3 VDAC1 VDAC2 VDAC3 VPS13D WDR45 WEE1 XIAP ZFYVE16
Column: 12935_2024_3346_MOESM3_ESM.xls-E-MTAB-1980-Tag

Genes (513): ABCA1 ACBD5 ACSL1 ACSL3 ACSL4 ACSL5 ADGRE2 ADORA1 ADPRS AIF1 AIFM1 AKR1C1 AKR1C2 AKR1C3 ANO6 ANXA1 ANXA11 ANXA3 AP1G1 AP1M2 AP1S2 AP3B1 AP3D1 AP3M1 AP3S1 AP3S2 AP4M1 APP APPL1 ARHGAP12 ARHGAP25 ARL8B ARSA ARSB ASAH1 ATF3 ATF6 ATG12 ATG13 ATG16L1 ATG2B ATG4D ATG5 ATM ATP13A2 ATP6AP1 ATP6V0A4 ATP6V0C ATP6V0D1 ATP6V0D2 ATP6V1H AXL BAG3 BAX BCAP31 BCL2 BCL2L10 BCL2L11 BCL2L2 BCR BECN1 BGN BID BIK BIN2 BIRC3 BMF BMP2 BNIP3 BNIP3L BTG2 BTG3 BTK C2 C3 C4A C4B CA9 CALCOCO2 CALR CAMK1D CAMKK2 CAPN1 CAPN2 CASP1 CASP2 CASP3 CASP4 CASP8 CASP9 CAV1 CCND1 CCND2 CD14 CD164 CD2 CD300A CD300LF CD36 CD38 CD44 CD63 CD68 CD69 CD84 CD93 CDC25B CDC42 CDC42SE1 CDC42SE2 CDH1 CDK16 CDK2 CDKN1A CDKN1B CDKN2A CFLAR CHMP2A CHMP2B CHMP3 CHMP4C CHMP5 CHMP6 CHUK CISD2 CLCN3 CLEC7A CLN5 CLTC CNN2 COLEC11 CORO1A CORO1C CP CREBBP CSK CSNK2A2 CTH CTNS CTSD CTSF CTSH CTSL CTSS CTSV CTSW CTSZ CYBA CYBB CYCS CYLD DAP DAPK1 DCN DFFA DLAT DLD DNAJA1 DNASE2 DNM1L DNM2 DOCK1 DOCK2 DPP4 DYSF E2F1 EBP EGR3 EIF2AK1 ELMO1 ELMO2 ELMO3 ENDOG ENO2 ENTPD4 EPM2A ERBB2 ERBB3 ETF1 F2R F2RL1 FAS FASLG FBXL4 FBXO7 FCER1G FCGR1A FCGR2B FCN1 FCN3 FDFT1 FDX1 FDXR FES FGR FKBP8 FLCN FOXF1 FOXO1 FTH1 FUNDC2 FYCO1 FYN FZD5 GAA GAB2 GABARAPL1 GABARAPL2 GADD45A GADD45B GALNS GAS6 GATA2 GBA1 GCC2 GCH1 GCSH GGA2 GGA3 GLA GLB1 GLS GM2A GNA15 GNPTG GNS GPX1 GPX3 GPX4 GSDMD GSK3B GSN GSR GULP1 GUSB GZMB H1-0 HAVCR1 HAX1 HCK HDAC6 HGS HIF1A HK2 HMGB2 HMGCR HMOX1 HSPA8 HSPB1 HSPB8 HTRA2 HUWE1 HYAL1 IDS IDUA IER3 IFITM3 IFNAR2 IFNGR1 IFNGR2 IGF2R IL13RA2 IL15RA IL18 IL2RB IL2RG IL4R IRF1 IRF2 IRF8 IRF9 ISG20 ITGA2 ITGA5 ITGAL ITGAM ITGB1 ITGB2 ITGB3 JAK3 JMJD6 KDR KIF1B KRT18 LAMP1 LAPTM5 LARP1 LAT2 LEF1 LEPR LETMD1 LGALS3 LGALS9 LIMK1 LIPA LMAN2 LMNA LRBA LRP1 LRRK2 LUM LYAR LYN MADD MANBA MAP1LC3A MAP6 MAPK3 MARCO MET MFGE8 MFN2 MIF MLKL MOAP1 MSR1 MTDH MTOR MUL1 MYBBP1A MYD88 MYH14 MYO1G MYO7A NCF2 NCF4 NCKAP1L NFKB1 NOTCH1 NOX4 NPRL3 NR1H3 NTRK2 OGT OLFM4 OPTN ORMDL3 P2RX7 PAFAH1B2 PARL PCBP1 PDGFRB PDHA1 PDHB PEA15 PEAR1 PEX2 PGAM5 PHB2 PIK3C2A PIK3CB PIK3R3 PIK3R4 PIM2 PIP4K2A PIP4K2C PIP5K1A PIP5K1C PLA2G6 PLAT PLCB2 PLD2 PLD4 PLEKHF1 PLK2 PLK3 PLPP4 PPIA PPID PPP3R1 PPT1 PRF1 PRKAA1 PRKAA2 PRKCE PRKD1 PRNP PSEN1 PTPRC PTPRJ PTRH2 PYCARD RAB11FIP2 RAB14 RAB20 RAB31 RAB5A RAB7A RAC1 RAC3 RACK1 RALB RARA RBCK1 RELA RETSAT RHOA RHOB RHOT2 RIPK1 RIPK2 RNF152 SAT2 SCARB1 SCOC SESN2 SESN3 SH3BP1 SH3BP4 SH3GLB1 SHARPIN SIRPA SIRPG SLC11A1 SLC11A2 SLC25A4 SLC25A5 SLC31A1 SLC38A1 SLC39A14 SLC3A2 SMPD1 SNX18 SNX3 SNX30 SNX4 SNX7 SOD1 SORL1 SPATA18 SPG11 SPHK1 SPHK2 SPON2 SPTAN1 SPTLC1 SPTLC2 SQSTM1 SREBF1 SREBF2 STAT2 STAT3 STAT4 STAT6 STEAP3 STXBP2 SUMF1 SUPT5H SVIP SYK SYT7 SYTL4 TAP1 TBK1 TCIRG1 TFDP1 TGFBR3 TGM2 THBS1 TICAM1 TIMD4 TIMP1 TIMP3 TLE1 TLR2 TLR3 TLR4 TMEM106B TMEM59 TNFAIP3 TNFRSF12A TNFRSF1A TNFSF10 TOMM7 TOP2A TP53 TP53INP1 TPCN1 TPP1 TRADD TRAF2 TRAF5 TREM2 TRIM21 TRIM22 TRIM38 TRIM5 TRIM6 TRIM68 TRIM8 TRPM7 TSC2 TSPO TUB TUSC2 TYK2 TYRO3 TYROBP ULK1 ULK3 UNC13D VAMP7 VAV1 VAV2 VAV3 VDAC1 VDAC2 VDAC3 VPS13D WDR45 WEE1 XIAP ZFYVE16
Column: 12935_2024_3346_MOESM3_ESM.xls-Braum-2020-Tag

Paper: PMC11084013
